Paper: PMC12419092
Source: Rummagene, which extracts columns of genes from supplementary tables. Genes are given as human symbols even where the study used another organism, and not in the table's order.

Column: mmc6.xlsx-Supplenmental_table_8_The_list-Unnamed_3; mmc6.xlsx-Supplenmental_table_8_The_list-Unnamed_14
Genes (1841): PAQR7, TTC14, PCMTD1, SMAD7, PKN2, POC1A, PARP11, RGR, RNF13, ARHGAP10, LMO2, CRYZL1, CACNA1C, LINGO2, KBTBD2, TNRC6B, ZDHHC20, GPR37, SNX29, SLC6A15, CD276, PKD1, ASTN2, TMEM167B, EML5, ENO4, SIPA1L2, FBXO8, THRAP3, TBC1D2B, DMTF1, ATP6V0C, DENND1A, HPGDS, GJA1, EDA, TMEM98, LRBA, NRDC, RASGRF2, TAF15, NAALADL2, NPC2, NEXMIF, DCUN1D5, TBCA, UBXN6, MAML1, ESR1, SLC39A14, HDAC8, KMT2E, RIT2, CERCAM, CLCN6, PLCZ1, MRTFB, NGF, POLR1C, MED23, SOX6, RBM26, LSP1, MXD1, ANTKMT, TTLL2, GSE1, PTPRT, FBP1, DDX42, STK17A, SEMA5B, TSPAN2, HMGN1, TBL1XR1, ICE1, ACOT12, PTPRU, CHIC2, UNC13A, L3MBTL3, DICER1, CREB3L2, KLHDC3, GRM4, CFAP52, NDUFAF5, YPEL5, BTBD8, CD81, SCLT1, PKIA, HECTD4, ATXN1L, HDGFL3, SLC30A6, OTULIN, EAPP, MBTPS2, GNG5, PMVK, AK4, JTB, ESD, PARN, LRP1B, MAPK10, NUB1, ELL2, ANKRA2, YEATS4, PGD, SPINK2, RPLP2, ZCCHC7, CLEC3B, THNSL1, ZC3H6, ROCK2, GNA14, SP5, CAMLG, SPATC1, TUBB2B, P4HTM, UCHL3, TXNL4A, CHRNA10, PDLIM1, ESCO1, MGAT4A, ACLY, SLC35D2, MEAF6, WASF1, KLF3, RASGEF1C, TOP2A, TMEM170A, COPS9, SUMO2, PHACTR3, DACH1, POGLUT1, DLC1, MDM4, CCN1, PLEKHJ1, PTGES, RAPGEF1, FSTL1, NMRK2, CCDC27, ARL14EPL, HES6, LBH, SPTBN1, MYO6, TTPA, DTX2, THOC7, POMK, BTBD3, TMCC3, UBE2E3, ZNF384, MLF1, EDA2R, SLC8A1, EIF1, FNTA, POC1B, MEIG1, CDH4, SNRPF, ZGPAT, KIAA1549, RGS12, USP46, IFT27, FAM13A, SWAP70, ADM, BRAP, ALDH6A1, ITGB8, ADGRV1, LAMA1, SAMD4A, SNCA, DNAH12, SDK1, RIC1, ZNRF3, CLCC1, FOSB, DLGAP5, HDHD3, CEP15, SYNE2, CNKSR3, CENPF, REV1, UBE2C, USP43, BST1, TTC21B, KIF24, PRKAB1, NR5A1, LMNB2, DDX27, PCBP3, MAP2K2, RUNX2, NAA16, DPYD, CACHD1, ACKR3, ADGRG6, TFPI2, MOB3A, DYRK3, ELK3, SLC24A4, ERG28, ZDHHC14, MGST3, GLB1, AMY2A, FERMT1, OBI1, SPACA1, PITPNC1, BBOF1, DCPS, UPRT, KIFAP3, SPEN, OSBPL3, TSKU, TMEM164, RAPGEF2, ARRDC2, CKMT2, PSMD9, MYRF, STAG1, DNAJC28, CDC42SE2, ABCF3, RRP7A, HP1BP3, EPHB1, ARHGDIB, GALNT15, SDR42E2, CIRBP, STX2, AAK1, MSI1, SPACA9, RIC8A, IRAG1, ARHGEF26, MCMBP, EPHX4, CDV3, CRB2, PPM1L, PTHLH, FLRT2, LRRC75A, TAX1BP3, IREB2, TENM1, GABRA2, C3orf38, CFAP97D1, PON2, FXYD6, RANBP17, RADX, RBM5, SNRPG, PDZD9, DMRT1, UTP20, ULK2, ROBO1, RTN4, FBXO34, CEP41, BCLAF1, ARHGEF10L, GLIPR1L1, CKB, TAF4, GAS1, ZMYND12, CREBBP, DNAJC9, ADGRL3, SNX13, BCL6, RALGAPA2, INHBB, GK5, HS6ST2, CYP7B1, PRDM11, COL18A1, NCOA7, RD3, ABL2, FOS, SNX25, CUX2, GPR158, NRIP1, SULT4A1, IQUB, GOT1, CLDND1, PTRH2, KCNA1, RIMS4, CWC22, MPPED1, PTCHD1, DNAI3, CACUL1, EPS8L2, OTOGL, OGN, PRPF39, RPA2, SEC22C, MYO1B, SUSD1, TMEM208, PCSK5, LINGO1, NCOA6, PREX1, PLXNC1, EFNA2, PARM1, POLR3GL, CREBL2, MAPKAPK2, RCAN1, POLR2F, ELMOD1, LNX2, OLFML3, B3GAT1, RAB30, PRSS23, SLC35F1, CEP85, C1orf226, EED, HES1, WDR27, DYNLT2, PRDM5, PPP2R2A, PRTFDC1, SCN4B, LHFPL3, SH3GL2, TIMM9, SAMD12, SLC40A1, ZC2HC1B, AGO2, ATF4, DYNC2LI1, ADAMTS9, OPCML, ZMYND10, WWOX, XKR4, SANBR, CBY2, C19orf44, ADGRA3, ATP13A3, ITGB1BP1, NOL9, COASY, C8orf88, LRCH3, DDX4, TRAF3IP2, PDE3A, GRID2, MED12L, LRIG3, PDE5A, FCHSD2, ZBTB49, PDGFD, HYCC2, GAS2, SLC17A5, GTF2H3, CNOT6, SIDT1, LGI1, SIVA1, CFAP90, LGMN, CBY1, BMPR1B, MAPK8, SLC9A7, PRUNE2, YIPF5, RPN2, ARHGAP42, PHYHIPL, CTDSPL2, DSCAM, AK8, DPH5, NTRK2, RUNDC1, SREK1, SF3A2, S100A6, HVCN1, HID1, SETX, TXNRD1, GMPR, RNF8, UBE3D, ADHFE1, FASN, ATF3, EPHA7, ADAP1, PPIC, RAB6A, KLHL32, TBX3, SLC50A1, CFAP91, BCL11A, HBP1, TCERG1, ENPP2, POP5, CLPTM1L, NKAIN2, SLC25A10, EPC1, PTPRE, NELL1, SLC25A21, WIZ, SNX30, DTWD2, TSEN2, LOXL1, TEC, MRPL17, TENM4, TMEM129, UNC13C, NEMP2, ZFYVE16, C22orf23, PRXL2C, NFKBIZ, RAPGEF6, GM2A, MED20, SLC35F3, CFAP45, OSBPL5, GGNBP2, ODAD2, PNPLA4, EVC2, VEZT, SPMIP7, HAUS3, MED12, EEF2, LZTFL1, SCPEP1, ZBTB44, RAB23, ANGPTL2, AMOTL1, U2SURP, GRIN2B, EPHA5, GANC, ZFAND5, TACC2, EXOSC9, BLVRA, CCDC18, IL17RD, PPIL6, C9orf78, SULT6B1, IGF1R, SLC35F2, POLE2, HNRNPA0, PLXNA2, JARID2, KIAA0825, RBM25, HELB, KIF23, CDON, TTC3, KCNMA1, TDG, SPEF2, DSEL, TMEM209, CFAP68, CPE, WBP1, TRPC5, CRY1, FBXO3, PPM1F, JPT2, AMFR, GLYATL3, GTF2E2, MAP3K1, DUSP8, PTPRM, MAPT, RICTOR, ZDHHC18, BICRAL, DACT1, AKT3, NDC80, PRELP, PCDHGA9, DOK6, PLEKHG4, NOL8, GTSE1, DLG2, GPC6, ARID2, ASB7, SYT11, ZNF346, MANF, SPATA18, SAXO4, MANEA, BCL11B, N4BP2L2, RET, TNFAIP8, DPCD, NSUN4, VAV3, RUBCNL, EEF2KMT, MVD, CEP78, RECK, CYP46A1, ABCC3, FARS2, RBBP7, SEMA3E, CCDC13, CCDC80, CFAP77, AK7, GPR155, MRC2, TSHZ3, TMEM250, SLC25A43, MBP, ROGDI, NXPH1, BTBD7, HIVEP3, PIP4K2A, DNAH17, BORA, RHOU, EPHA6, PHF13, CAPRIN2, EHMT1, NAA35, PHF10, GRTP1, GATA5, PPP1R7, P3H2, LY6E, RAPGEF4, DLEC1, TOX3, PCIF1, ELOVL2, ID4, PCSK2, HS3ST5, PBXIP1, KIAA0319, CFAP61, ADCY10, SRD5A3, CHST2, PTBP3, ITGA9, SMKR1, DNAI1, MOCOS, LAMTOR3, PFKP, IL18, ERO1B, AXIN2, SPATA4, SERPINH1, TIA1, TGIF2, CDPF1, SDC3, CCDC110, SRBD1, VWC2, EGF, ACTN1, ITGA6, FAM184A, ADNP, OSMR, PRPF38A, PHF3, LONRF2, SCRN1, FGL1, NOP14, CRY2, CGAS, RNF38, LRCH1, BEAN1, ALPL, TMEM61, CDK6, CDO1, EFHC1, CFAP263, RIN2, SLC38A1, TRAM2, ADAMTS17, DRC1, TMEM158, NOL10, ARAP2, RUNX1T1, ZPBP2, ODF2, COL1A2, ZBTB1, TLL1, WSCD1, TRIP11, LUC7L, TEKT3, ADAMTSL3, PGM3, VOPP1, ARMC3, UTP18, ABCB1, CALML4, PTPRG, ZMYM4, CRLF3, DCUN1D1, STYXL1, CCN3, AACS, SLAIN2, ARHGEF9, TNFRSF19, GPAM, PIM3, CEP350, PLIN2, DNAH10, POLR2D, RAB11A, PLP1, MYO1E, BMAL1, FBXL14, IGFBP2, PLEKHA3, LARP1B, ZP3, TRMT5, KRAS, PRRG1, ACR, CPQ, MARVELD2, PATZ1, RSRC2, LRRK1, RPS6KC1, GPC4, CFAP58, ING5, SPATA17, CEMIP, LSM5, IDH2, NGFR, FSHR, VEGFC, SPON1, FBXO25, CCNB2, ERO1A, SNX22, NUP42, NCKAP5, DIP2C, TMEM11, EVA1C, PINX1, UACA, RBM39, PIGW, ZDHHC13, IPPK, SLC2A8, POLR2K, CHSY3, STT3A, SLC71A2, SYN2, SLC22A31, BMAL2, APBA1, PECR, TMEM248, NFKB1, MEX3A, LUC7L3, RPS23, SAP30, SEPTIN11, ME1, INTS6, NDST4, UBE2I, PDGFC, GTF2H5, RSPH3, PSPC1, PLOD1, INO80D, HIVEP1, VASH2, DPP10, ABITRAM, RBM38, SCAMP4, ZDHHC17, GADD45G, SGSM2, EPB41L2, DENND4C, CERS4, NUP210, PNPLA2, FOXP2, DAZAP1, TFB2M, C11orf91, HPCA, BLZF1, PLA2G7, PITPNM3, RAB11FIP4, LIPA, STOM, INPP5F, GPRC5B, MICAL2, EFHD1, TET1, RTF1, RPS6KA5, SAXO6, WDR77, MTFR2, MTHFD1, TXNDC9, SMC2, ACSF3, CCDC50, UQCRC2, XPO7, MCTS1, ATMIN, ILDR2, MXRA8, TNRC18, EZR, JADE3, USPL1, MIPEP, GJA3, VIT, MTA3, CHPF2, SNCAIP, TRIM66, HSPG2, CWF19L2, CKS1B, SPAG17, INTU, MGST2, PIP5K1B, GNPTAB, PIGB, WBP1L, TUBA3C, ARHGEF28, SNRPE, ENPP4, HSPA4L, PYCR2, AMH, SLC9A2, SOX11, TMEM26, ERBIN, SLC35G1, ZER1, SRSF5, TAP2, ANKRD44, CERS1, SMC4, SUCLG2, TIMP2, LDB1, CFAP206, OPTN, ARFGAP3, TRIQK, UAP1L1, BTBD9, ENTR1, PCNA, ERICH3, AASDHPPT, NOP58, ABAT, EIF2AK4, SLIT3, SHANK2, POT1, CCDC92, RASEF, SIRAL1, JUN, CDK1, MRPS18C, MYCBPAP, RAG2, AP4B1, PRR16, SMARCA5, SDSL, KANSL1L, EP300, NFYA, SH3PXD2A, CILK1, ZBED1, BIRC5, LARGE2, CENPH, GNG10, LRIG1, PASK, COL4A1, DTNBP1, ZNRF1, CASK, CFAP57, RAB19, AKAP9, SPOCK3, GPATCH2L, ST8SIA4, NPR3, TIMP3, FRZB, ADAMTS12, GLUL, IRAK1BP1, CHIC1, STMP1, PBX1, FBXL2, TANC1, UBR7, ATRIP, USP47, TCEANC2, TGFB3, NFIB, ZMYND8, MDH1B, COQ8A, COX4I1, TUBE1, ARB2A, MAP3K21, SH3GL3, BICD1, OGDH, TMX2, CORIN, FKBP9, NUCLEOLIN, PCID2, MSH4, MYOZ2, CORO7, TRPC6, SF3B4, KCNQ2, NNT, RIPOR2, KCNH6, GSTCD, PRKD1, TCP11, CAV3, ESYT2, ROCK1, SOX5, RPS6KA2, PSMG2, PODXL2, ARMH4, FAM81A, MTUS1, TNRC6A, CDH6, PRKCE, TMEM131L, MAP7, EFHB, CTPS1, TGS1, GTF3A, TTC6, GRHPR, ST3GAL3, SLC24A5, JAG1, PRDM2, MEIS1, CIT, ZNF451, PSAP, WDR76, MTRR, CACNA1D, ZBTB41, SCG3, VMA12, ST8SIA5, TCEA1, CACNA2D2, TSNAXIP1, MRPS11, QSER1, WDR44, MCRIP1, CHN1, GAS6, ADAM12, DNAH3, YRDC, GPC5, DTWD1, BCL9, GOSR1, PERP, PPFIA1, PKP2, SIRT1, ARHGEF5, GSR, TJP2, VCF1, JPH1, ZDHHC8, HPSE2, KAT2B, APBB2, C1orf174, PPP2R2C, FNDC5, CSRP2, HERC4, MICU2, MYO5C, FOXN2, CDH10, ZZZ3, GAB3, GXYLT1, SYNE1, C2orf76, BCL9L, CEP128, LOXHD1, FILIP1, DPYS, ATAD2, MAP2K4, ARHGAP8, GLIS2, BLNK, SRRM1, IBA57, MIF4GD, SGO2, CCDC170, TBCK, MARVELD3, CDIP1, CHRM3, COL5A2, COL4A5, NT5DC1, UBE2L5, GATA6, CTSH, ARL3, SFT2D2, INTS6L, SLC19A2, CNTN5, MRPL40, KIF20B, AGTPBP1, PDIA4, SRSF7, LRP8, DIP2A, RUNDC3B, XBP1, APOA1, DYNLRB2, COL4A6, PHF12, BCL2L1, FRMD5, DLG1, COPS3, STS, RBX1, HMBS, PDCL2, NTRK3, APTX, PDZRN3, SERINC3, RNF144B, JAM2, RANBP2, FOXP1, H2AC20, SH3RF3, SMURF2, ARID3B, BUD13, PABIR1, RBPMS2, SEPTIN5, LSM3, CSNK1G3, GALNT17, NAT1, CMTM6, PAPOLG, SULF2, MRPS6, PTK7, NCBP3, KATNAL1, MED7, AGA, COA3, TSPAN18, TOX, NR3C1, MOXD1, DPAGT1, CCDC117, MRPL51, SNX12, TMEM14C, APRT, LCOR, CTSZ, SDC2, ITGA8, ATP1B1, CCDC146, BCAT1, BCOR, ALDH18A1, MLLT6, TGFB2, CDK11A, ZDHHC4, PDCD2, TARDBP, HSPA13, FANCB, TBPL1, SYPL1, CRAMP1, HTT, PHF20L1, ANKRD10, URB1, CAMK2N1, RLF, TSPAN1, GFRA1, SCAMP5, PPP3CA, CYRIB, BCLAF3, HPGD, SMARCE1, RDH14, FLRT3, TCP11L2, WBP2, TARBP1, H1-2, RBBP5, PLCL2, ACSBG2, LSM8, LRRN3, PDZD2, FAAP24, MED15, KDM6A, ATG16L1, ZCCHC9, KANK1, CEP250, ITPKA, EDN2, CAP1, TAF3, PNO1, TJP3, MBTPS1, MEGF10, SAYSD1, NEGR1, PDIA6, CFAP410, KIF2A, TMBIM4, SLC4A1AP, RIBC2, DIAPH2, HOMER1, SIK2, GABRP, RMI1, CCNY, SMPDL3A, SLC6A8, SMARCD3, ODF1, IGSF21, PTAR1, CA8, C18orf32, CFAP161, CSPP1, CABLES1, BUB3, GTF2H2, PCDH10, MAP2K5, CABCOCO1, WIPF1, SH3D19, RNF217, CD47, NKD1, MET, SNRNP35, STARD9, RPS28, SEMA5A, FGFR1, GPR137C, AEN, SWT1, WT1, RAB32, EEF2K, ADAMTS2, IRF1, FOCAD, MTMR8, SSRP1, PCDH11X, RFX2, NRAS, CREB5, TMEM94, CDC25A, PDCD6IP, TNFRSF10B, YBX1, SALL1, NIBAN1, ZBTB34, DDOST, ENPP1, MAGI2, NBEA, MATN3, GCNA, ZNF783, ZNF704, DBI, MRAS, STON1, CHRAC1, AADACL4, CHCT1, SMU1, HMGB1, PHKA2, GRAMD2A, PLA2R1, STAMBPL1, TRPC4, TMEM9B, LRRC56, ENTREP2, HCFC2, LRATD1, MRPS16, EHHADH, TENT5A, CIMIP2C, METTL25, RGS6, EHD3, NVL, AK1, SLC16A2, TEKT5, MYO10, CIAO2A, DKC1, PPP1R3E, TUBB4B, CBLN2, DCLRE1A, CTNNA3, UGDH, TMEM222, FKBP7, ZNF438, METTL9, RUMY1, ARID4A, PPM1H, CHORDC1, HBZ, CCDC88A, FRAS1, KLF2, NSUN7, PRDX6, PLA2G1B, RRP15, MEF2C, ZFC3H1, NCMAP, ZNF618, MKI67, ASH2L, SUPT5H, LGI2, UIMC1, B4GALT3, NSMAF, RABEPK, CIMAP3, HSD11B2, C2orf81, STXBP5, LRCH2, PRPF19, TRIM36, JPT1, NDUFB10, B3GNT5, GRK4, BEGAIN, BUB1, CAV2, PNISR, MPI, LMBR1, DPP9, AK9, MTCL3, PPP4R4, TTC29, BHLHE40, KLHL20, DEK, SMIM10L2A, HSFY1, TEKTIP1, COPZ1, EIF4ENIF1, PCDHGA1, BCAS1, ARHGAP28, PBRM1, INCENP, BID, QRICH1, LTBP1, POGZ, PLBD2, VPS13B, UBE2E2, SWI5, ALDH1L2, NDUFAF4, MDFIC, MCUB, BEND7, GSN, MGLL, BRIX1, DRC11, TMSB4X, UNC80, ST3GAL6, GPC1, TIMM23, BCHE, TSPAN13, FASTKD2, AGRN, NDST1, OTUD1, NPPC, DNAAF8, SLC2A3, DLGAP1, AP1S2, PANK2, STAG2, FSIP1, HS3ST3B1, CSMD2, LMNB1, TTC32, PJA2, RAI2, FBXO38, HTR2C, ST6GAL1, PRKCD, KPNA6, ALMS1, TMEM247, PACSIN2, MYCBP, YES1, ARG2, SEC61A1, CFAP44, SACK1B, SLIT2, UBB, PSMD13, PARP14, EVC, CDC14B, ZCCHC8, ANKH, UNG, CEP57, CPEB2, NWD2, PTGFR, TENT5C, DDX43, SEMA3D, PUS10, CHD6, TPBG, MAP9, RHOC, FAM151B, CFAP99, CFAP43, SCNN1B, MED13L, TSPAN7, GRB10, ACOX2, ERCC6, LGALS8, TRIM35, NEFL, CCN2, MED14, SIAH1, H2BC21, MGME1, NPNT, SEC61A2, MALT1, NDRG3, CFAP54, MAST4, DMXL1, H1-3, ACOT7, ZBTB46, CXXC5, GULP1, UTP6, CASP8, MFAP3L, SORL1, UNC5C, KLF6, FURIN, RPL22, KIFC3, HDAC9, SMIM3, ILRUN, QTMAN, EMB, CFH, H2AC1, TMEM130, DAAM1, NFXL1, PTMA, ACOX3, CCT5, FAM110C, HSPA12A, LIN7C, ZCCHC24, LIPT2, LASP1, HMMR, NCOA4, PAXBP1, LRRK2, OSGIN2, MGAT4C, RSU1, ELAPOR1, ITPA, ZNF532, CDK2AP1, UHMK1, MRPL32, MRPL42, RSPH9, PDS5B, NFATC3, WWC3, DNMT3A, YOD1, NDUFB1, RCAN2, RAB3IP, ACTB, TEAD4, WWP1, ZNF362, SASS6, SMAD5, CASP2, BTRC, ECD, CTNNBL1, PLXDC2, COL17A1, SLC44A1, VCAN, DENND1B, MLEC, TMEM201, CPA6, EPS15, MAPK12, CHN2, FBN2, AP4E1, NMRK1, NLN, HOOK1, HK3, VWA3B, MAP1LC3C, LDAH, RAD9B, FBXL17, ARPP21, BBS9, GOLM1, RPP30, FGD5, FRMD4B, TLE1, CCSER1, RIMBP2, NR3C2, TIAM2, CD164L2, SPC25, RNF152, CLHC1, ATG3, ITFG2, TNIK, FUNDC1, HELLS, NTN1, SLC46A2, MYOCD, TMEM132B, MTX1, DEGS1, TTC7B, DNAH7, TRAK2, RRAS2, CLGN, RELL1, SCN2B, GARNL3, DAPK1, VEZF1, SEMA3A, ATP9A, PLD5, GUCY1A2, MYSM1, KHDRBS2, KLKB1, DPYSL2, ETV6, SUGCT, HMCES, DAD1, MYEF2, RFT1, IPO5, DBF4, PCDH9, STBD1, XYLB, PLPPR4, MKX, SMIM11, PHACTR1, PLA2G4F, SSX2IP, KIFC1, PRDM6, BRD2, TMEM263, CCNL1, RNF138, SBF2, CMTM3, AIRIM, CD99, TEKT2, SHC4, PAQR8, TTC39C, LYZ, SNIP1, CLDN1, SLC35F4, EDARADD, TATDN1, ARSD, GDPD1, UNC119B, DEPDC1, SPMIP6, SLC5A3, HNRNPDL, MXD4, TLCD3A, CFAP210, NR0B1, SNRPB2, PARD3B, CETN3, BOC, HORMAD1, FSCN1, PBLD, LMNTD1, F2RL1, ZFP36L2, SLC16A12, CLP1, DCAF7, TM6SF1, PTRHD1, LRIF1, LMO7, MB21D2, CCDC148, RERG, BEND6, BRD9, NDE1, SGCD, RAB34, UBE2Q1, RAB7B, ZC3H11A, AP3S2, CAV1, NUCKS1, STAC, PIERCE2, RFC4, NOB1, ZPBP, ANOS1, SLF1, HTR2A, PCDHA2, C1orf94, RGS22, TSPO, KNL1, NUP188, AOPEP, GPR52, TEK, C11orf96, CFAP107, KLHDC1, MISP, PPWD1, ALCAM, FAM228B, DUT, RYR2, MICAL3, KCTD8, MAP7D3, HMCN1, SPECC1L, ISCA1, PRKAR1A, DNMBP, OAT, IGF2, MSC, SRP19, ETV3, TMTC2, PLEKHO1, LMBRD2, TRAPPC4, RBPMS, DPY19L4, C20orf96, DEPTOR, VPS33B, CHD7, VASN, CLEC2D, CEP104, FKBP4, GHITM, PIGG, NGLY1, MEGF11, FBXL4, DRC10, LPP, SYT1, RHOB, C11orf97, DCUN1D4, PLPP6, SPINT1, RRH, NAIF1, LLGL1, XPC, CIMIP1, PCM1, SLC41A1, SH3BGRL2, C12orf57, B2M, YIPF1, TSSK6, SH3KBP1, C6orf62, MGARP, WWC2, ADAMTSL1, CHURC1, NALCN, PRSS35, SRSF3, TPI1, MGAT3, NEDD4, TTLL13, CHMP2B, SKIC3, FLVCR1, WBP4, XPO5, EFCAB5, SLC16A7, CAMKMT, SLC16A10, MLC1, MYBL1, CTNND2, PITPNM2, TOMM6, UQCRC1, BTC, PALLD, NUP50, DHRSX, PDIA2, VWC2L, RASL10B, SEC22A, ATP11C, CKS2, CLK1, BICC1, GABPA, MAL2, ZC3H14, S1PR1, GTF2A1L, CDK9, MTUS2, RXFP1, SAFB, GNG4, SEL1L3, FCF1, PTPRZ1, WBP11, RBMS1, TERF1, BPTF, KIF2C, ACOT8, BCL2L13, PALB2, EPAS1, ZDHHC2, CHCHD7, COL21A1, RASSF9, HHAT, PTGFRN, CFAP96, PTBP2, ANKRD9, RAB11FIP5, DNAAF6, RBM15, TPPP2, HNRNPA3, PDHB, ZNF236, ZNRF2, RABL2A, PGM2L1, SLC35B3, RCBTB1, ADAMTS13, ZC3H11D

Column: mmc8.docx-0-Gene_name
Genes (13): TSSK6, FSHR, SPACA1, STRA8, SYCP3, CDH6, CCNA1, ARMC12, TSSK3, ACR, CIMIP2C, TSSK2, SPATC1
